Source: Rummagene, which extracts columns of genes from supplementary tables. Genes are given as human symbols even where the study used another organism, and not in the table's order.

Genes (57): BCL6, CCL2, CCR7, CCR8, CD163, CD19, CD1C, CD2, CD3D, CD3E, CD68, CD79A, CD86, CD8A, CD8B, CEACAM8, CSF1R, CTLA4, FOXP3, GATA3, GZMB, HAVCR2, HLA-DPA1, HLA-DPB1, HLA-DQB1, HLA-DRA, IFNG, IL10, IL13, IL17A, IL21, IRF5, ITGAM, ITGAX, KIR2DL1, KIR2DL3, KIR2DL4, KIR2DS4, KIR3DL1, KIR3DL2, KIR3DL3, LAG3, MS4A4A, NOS2, NRP1, PDCD1, PTGS2, STAT1, STAT3, STAT4, STAT5A, STAT5B, STAT6, TBX21, TGFB1, TNF, VSIG4
Column: 4262600.f1.docx-1-Gene_Markers
Caption: Table S1: the clinical characteristics of the TCGA-COADREAD patients depending on the expression level of GCG gene. Table S2: correlation analysis between GCG and surface biomarkers of immune cells  Click here for additional data file

Paper: PMC8956438
